Gene lists read by software from the paper's tables and supplementary files (Rummagene). Names were converted to human gene symbols, whatever the organism studied; row order is not kept.

Genes (8): AKT1, AQP4, C3, FGF2, GAPDH, GFAP, S100A10, VEGFA
Column: Table_2.DOCX-0-Proteins
Caption: Click here for additional data file

Paper: PMC10083399
